Source: Rummagene, which extracts columns of genes from supplementary tables. Genes are given as human symbols even where the study used another organism, and not in the table's order.

Genes (935): CAPZA1 VPS36 POLD3 GGTA1 SLPI PTTG1IP POLR3GL LTF HLA-DRA C9orf40 PTPN6 ECHDC3 H1-10 RCBTB1 FAM8A1 CAT FGF13 NIN PTTG1 KLF1 TRAPPC1 ATP2A3 NUTF2 UBE2D1 CD46 ALG6 BLCAP TRERF1 GPR146 DNAAF11 PPIB MELK JAZF1 ACTL6A ARPC1B SMC1A UBE2Q2 OLFM4 TUBE1 GIMAP4 GDI1 C12orf57 HERC5 CIB1 H2AJ DPY19L3 TMEM65 SLC40A1 RNFT1 RCOR1 MICU2 IRF7 ZMPSTE24 IFI27 LCOR GGH ACRBP IFI6 C21orf91 TNS1 CCNB1 PARP9 CEACAM1 CAB39 APBB1IP RPL23 ANKRD13D RGS18 ATP6V1B2 BAG3 ANKRD13A EML4 SLCO4C1 HBZ ARL4A CPSF3 EZR MMD ZNF23 FBXO30 CD24 DLGAP5 RPS26 POT1 TMEM59 TTI1 WDR83OS RTN4 PRKAG1 DR1 BHLHE40 FHIP2A EPSTI1 CFAP97 ZBTB41 TVP23B OTUD6B SPART NUCB2 GCH1 RCBTB2 SAMD9L CAMLG PCLAF RPA3 ZNF205 MITD1 SLC35A1 COQ2 PSMB8 APOBEC3B RPS17 XPOT SGMS1 MMADHC TNFSF8 TMEM123 DTX3L HIKESHI MMP8 RANBP6 IFIT5 NCEH1 KLRF1 STEAP4 SNUPN OAS3 TNFSF10 PPP2CB GPR160 SMNDC1 ACSL6 TDP2 TSPAN13 CMPK2 C5AR1 C2orf76 ALDH5A1 MYG1 IKZF2 ANKRD36B TMED8 H2AC6 ZNF184 HPS3 PGM2 CA1 TCF7L2 GPX4 SH2D1B ARPC4 H2BC21 LPAR6 RPS6KC1 RNF187 PSMA5 GIMAP6 HHEX CEACAM6 SRP9 CREM GUK1 RAC2 BTBD10 RALGAPA2 CD2AP MTMR12 ABRACL MS4A3 CKS2 MOSPD2 DYNLT1 KCNE3 CLIC2 SF3A2 XAF1 P4HB SAMTOR RTN1 BPI VOPP1 LYSMD2 CPEB4 ATR BTK ANKRD46 PSTPIP2 SACK1D ZNHIT1 LAIR2 METTL13 PAPSS1 STAT2 TMEM120A DEFA4 EXOC1 TMX1 GOLPH3L ARRB2 BET1 EIF4G2 HSPA8 ABCG2 EEF1B2 RANBP10 ZNF394 XPO1 TRAK2 LBR DENR GNPAT ATP11C DPYSL2 CCT4 NDUFB7 NUDT21 CERS5 ARHGAP45 BMX ARRDC2 CSE1L PUDP DOK3 ACADM LPCAT2 SLC18B1 PPP1R3B WBP2 ZNF331 CDKN2C FCER1A RGS1 EGLN1 MFSD1 TRAT1 VASP COPG1 DDX39A CSK GLUD1 C1D MOSPD1 TIFA ABHD3 KLF6 GNB4 RB1 WASHC4 ARFIP1 HIBCH PNPT1 HYCC1 REPS2 LITAF FAR2 SARAF LMBRD1 MXD1 GALNT3 CST7 CDK8 METTL18 ANAPC15 PDHX SLMAP IGF2R SPTAN1 PFN1 JAK3 ERFE CNOT1 DDX1 SRRD HAUS1 CD160 NLRC4 CDKN1B GNG2 CLEC4E SNX14 CDKN3 CSF2RB AMIGO2 RHOB REXO2 CMTM6 STRADB IARS1 UBE2V2 BACH1 SEC14L4 GCLC ATP5F1A TLR5 BLNK ANXA3 CLTC NIPSNAP3A ACIN1 CRYZ GOLPH3 SLC16A14 IKBIP IFIT1 F2RL1 RASEF ATP5F1B CCDC126 CORO1A SLC25A5 CUTA IL6ST RCSD1 LRRK2 TPST1 RHOT1 SHPRH PGLYRP1 POU2AF1 KLF3 PCMTD1 LRRC70 GPBP1 SPCS1 OPTN FBXL5 SLC31A2 CHAC2 RPL34 SERPINB2 TAF7 LCP1 ARL6IP6 CPOX MFAP1 TLR1 GPD1L SLC71A1 RAD21 SLK MX1 TNFAIP6 SERPINA1 GZMK SNX18 ACSL4 OAS2 WDR44 CLNS1A UBP1 DMXL2 ZNF200 FAM174A UBL5 TCEA1 CCNDBP1 ATP8B4 CD1D LY96 CHST7 CXCL3 KLF4 TAGAP SLC35A5 USP38 CAMP CCSAP DDX5 STARD3NL ZFYVE21 JKAMP CRNKL1 ZFAND1 USP1 CCDC90B LGALS2 PGGHG KIF2A SH3GLB1 PSENEN PPP1R3D TFEC TRMT1L RPL30 TICAM2 DEK RUNX2 ISG15 ENC1 KCNJ2 TET2 FAM241A SLC2A1 PPP4R3A TCF25 ATXN10 PIGY TPST2 YIPF4 TRIM59 PHF12 ARHGEF12 TTK GET1 RTRAF THAP1 C1GALT1C1 MRPS6 TMED10 IFI16 SYAP1 TAL1 STXBP3 DCPH1 GCLM SC5D ITGA4 PLAC8 CD302 CNIH1 PI3 ISOC1 LILRA5 KDM1B NDC80 VPS26A ANKRD27 SCLT1 NUP50 FAM117A RNF20 UBR1 SNX10 NR4A2 SEC16A AGL PCNA CD14 PHF11 HYCC2 NXT2 CA2 MINPP1 HOPX HMMR TIMP2 SLC25A40 UQCRFS1 ATP10D KLRB1 KLHDC2 OASL HMG20A GRN NIBAN1 MRPL48 FCAR CPVL PPIP5K2 GNB2 CEP63 MIF RACGAP1 ICE2 BBOF1 RPS15A CREG1 SLC22A16 NDUFB3 CEP76 IFIT3 ATP6V1C1 PHLPP2 REEP5 CASP7 TPK1 UBR7 TYMP PABIR2 TNFAIP8 RGS19 ERMN AMMECR1L CLPX DCK TMEM126A THAP12 CMC1 EVI2A SULT1B1 EIF4G1 LSM5 ZBTB34 CYSLTR1 ERBIN YOD1 GZMB PSMC3 DSC2 FIG4 TMEM60 PPME1 MORC3 HDHD2 UBE2E1 TLE5 ZNF267 MYH10 RLIG1 SWT1 CEP19 MAK PLXNC1 CMTR2 RPRD2 DNAJC6 EMC3 PSME4 PPP1R10 TSG101 BAZ1A IFI44 NEK7 SUCLA2 MSRB1 CACNA2D3 CD74 BTG2 AMD1 HECTD4 CIAO2B LAP3 ASPM RAB7A TNF DCAF12 RPLP2 CELF2 SPTA1 CD164 EIF1AY NPTN SLC15A4 LIPA MAD2L1 ZNF800 ABCE1 TTC7B IPO8 RAP1GAP PPBP GAPT C9orf78 OAT KAT2B RALY MPP1 RHOBTB1 PRRG4 PPIG GIMAP7 RNF135 TSPAN2 FAS TGFA FCHSD2 HEBP1 RSF1 CTNNAL1 PER1 DPY19L4 RPL8 ACSL1 RETN CHUK NINJ1 C14orf119 CEACAM8 SOD1 NOP10 PCMT1 MGME1 THOC7 ZFP36L2 MOB1B WIPF1 IL2RG FAM117B RFC4 DUSP5 CCNG1 APMAP TMED7 CYBA PRC1 UBALD2 C15orf61 NEK2 SIGLEC10 ATP5MF CXCR2 ABCC4 PSMB9 SAMD3 GZMH P2RY13 TAGLN2 KRT23 TAF4 PSME3 BRD8 THEMIS CD36 SAXO6 RAB10 NFIL3 GPR171 PPDPF CUX1 NXF1 TREML1 AMMECR1 FRAT1 CREB5 CLEC4A RRM2 FCHO2 IQGAP1 STAG2 TMEM40 MS4A1 ATE1 KLHL12 ST8SIA4 RPP40 ANLN LYSET SLC25A36 ZNF641 MPLKIP UHRF1 UTP4 CYB5R4 TLCD4 TRIM21 CD48 FEN1 GZMA TANK RGCC SPIN4 STK17A TBPL1 LTB4R TCN1 SNX17 RHAG FHDC1 TOP2A ZNF559 PLBD1 PSMA2 MICOS10 GCA TBCA PTGER2 PARK7 PGD TBCEL SDHAF3 MIER1 RPS25 CCR1 CALHM2 TXNDC17 ACAP2 TOR1B RPS12 AKAP7 ASXL2 ATG4A PSMF1 ARL5A PRKAR2B CDC42SE2 CALM2 TNFSF13B TRIP4 HBD UQCRH THBS1 TLR8 RNF149 RP2 H2AZ1 CTSZ COPS4 ETNK1 RMI1 SH2D1A IFIT2 PIK3AP1 DNTTIP1 CKAP2 AP2M1 NAE1 ANXA1 CCT8 STX7 CLN3 PLGRKT SEC22B NTMT1 LCN2 MAN1A1 PRPF8 HSPA6 RPL19 HEPACAM2 PURA MRPL54 IFIH1 HERC4 FBXW2 AKAP19 BUB1B WSB2 EPB42 IDH1 UHMK1 CDKN2D GNG10 SERINC1 CLEC2B CYRIB ARRDC3 CHAMP1 CHMP5 YWHAE KIF11 ATP5F1C DECR1 VNN2 MSH2 NMI OXR1 DDX60 LRRN3 NUSAP1 RRM2B DENND5A PRKACB HLA-DMA CPNE3 TERF2IP FMR1 TRAPPC6B OSBPL8 RNASEL DUSP1 HSP90AB1 NUDT5 NDFIP1 SIRT1 FCN1 IAH1 LXN STAMBP R3HDM4 RABAC1 RIGI EPS15 UBA2 SLBP LRIF1 ARV1 TAP2 PIGK STING1 H2BC12 ARPC3 TFRC AIDA PPP1CA COX6C RNASEK CDC37 AMFR VPS37B CCL4 NRBF2 ANXA4 STK39 ZWINT CLC PIP5K1B ABCB6 DDX60L RPL27A ZNF217 CYB5D1 SLTM UBE4A RFESD C12orf75 CENPK MRFAP1L1 PRDX3 VAMP7 TRIM22 RPL35 ENO1 MEGF9 CDK5R1 DPY30 LSM12 PIGF RNF182 RRP15 GLCCI1 SAMD9 FUNDC1 HDDC2 BANP PROK2 IFI44L RWDD1 CD52 ATP5MC2 XK UBR2 P2RY14 FGL2 CX3CR1 MAFF SNX4 SLC6A19 LYPLA1 ZNF600 LYSMD3 ADNP KRCC1 RPAP3 MARCKS PIP4P2 TGFBR2 TOMM22 MAPK9 IBTK DDX3Y BRD2 GIMAP8 DNAJC1 ECT2 CCNT1 WAC LGALS1 BTBD1 IFITM3 RPL11 TDRD7 SELL TGFBR1 GPSM2 RPS4Y1 ADCY7 UGP2 EOMES CEBPB ZNF638 UGCG ELOVL5 RBM38 SRI SLC35B3 UTP18 RFC3 AP5M1 IL13RA1 OGFRL1 TMEM126B FPGT NUP107 SH3BGRL3 SNX9 MME CRBN HK1 HINT1 NBN CASP5 ABCB10 S100A12 IRF2 EIF2AK2 RSAD2 GIMAP2 SLC25A39 RPL41 SPAG1 JOSD1 OSTM1 RAB33B SLC66A3 PSMD14 NAGK FCRL3 CRISP3 MAP2K4 TXN HENMT1 NABP1 PYHIN1 UBE2M RPL9 ASF1A NBEAL2 ADAR BIN3 YEATS4 HMGN2 KGD4 TMEM263 GBP3 ZFYVE1 GYPC GSKIP ACVR1 MNDA MTO1 IMPA1 FXYD5 DENND2D UBQLN2 ATP5PD
Column: pone.0062845.s003.xlsx-Sheet1-Gene_Symbol
Caption: of which, 1065 genes were down-regulated and 326 genes were up-regulated in LBW newborns (**Table S2**)  List of all differentially expressed genes in LBW Newborns. (XLSX)  Click here for additional data file

Genes (36): IFI44L PSMC3 RSAD2 IFIT1 TDRD7 GCLM GBP3 HERC5 IFIT2 RIGI CHMP5 CASP5 MX1 DTX3L CCNB1 TNF IFIT5 HMGB1 KLRF1 SAMD3 OASL EPSTI1 TNFSF10 PPP1R3D IFIT3 P2RY14 SAMD9L IFI44 PNPT1 MINPP1 KLRC1 IFIH1 HOPX PTPN11 APBB1IP OAS3
Column: pone.0062845.pdf-1-Gene_Symbol

Genes (36): ABCE1 FMR1 MAPK9 MYH10 OAS2 TRIM21 KIF11 ST8SIA4 RRM2B CASP7 CD164 TFEC TAGAP NEK2 SAMD9 TFRC ANLN DEK GNG10 BTN3A2 PCMT1 EIF2AK2 ZWINT RUNX2 PIGF TTK RNF135 SMC1A TAP2 TRIM34 IRF7 CD36 STAT2 PIGK ADAR EPS15
Column: pone.0062845.pdf-1-Gene_Symbol_1

Paper: PMC3633842
